Gene lists read by software from the paper's tables and supplementary files (Rummagene). Names were converted to human gene symbols, whatever the organism studied; row order is not kept.

Genes (138): SERPINA6, ATXN1, ACOT8, ABCA1, SLCO1B1, OSBPL7, ACSL1, OPTN, EPHX2, ABCG8, PXMP2, TTR, SLC10A1, SCP2, STARD5, HSD3B1, NCOA2, NR0B2, LIPE, IDI1, PEX12, PEX6, ALDH1A1, ISOC1, IDH2, ACOX2, HSD17B6, SLCO1B3, ABCA5, SULT1B1, OSBPL1A, ABCA4, LONP2, GCLM, AKR1C4, RXRG, HACL1, CYP39A1, OSBPL3, KLF1, CROT, BMP6, ABCC3, FADS2, GNPAT, DHCR24, FABP6, ABCA8, PEX13, PAOX, SLC27A5, SLC51B, SLCO1A2, AKR1D1, PEX11G, OSBPL6, NR3C2, PEX1, ALDH9A1, AKR1C3, BAAT, ABCA6, SLC10A2, LCK, PFKM, SLC27A2, ABCD1, ABCG4, AQP9, SLC67A1, CH25H, ACSL5, ABCA9, GSTK1, PEX7, ABCD3, PECR, NPC1, EFHC1, CYP27A1, PRDX5, ALDH8A1, AR, PEX16, HSD17B4, NR1H4, FDXR, HSD17B11, ABCA2, NUDT12, SLC23A2, HAO1, DIO2, PEX11A, CYP7B1, AMACR, NCOA1, RXRA, MLYCD, PIPOX, FADS1, OSBPL2, PEX26, IDH1, BCAR3, BBOX1, RBP1, NEDD4, PNPLA8, SOAT2, RETSAT, CYP46A1, GNMT, AGXT, ABCD2, NR1I2, SLC51A, HSD3B7, SLC23A1, PHYH, GC, SOD1, AKR1C1, DIO1, SLC29A1, OSBP, PEX19, CYP7A1, AKR1C2, CAT, APOA1, ABCB11, CYP8B1, TFCP2L1, ALB, OSBPL9, ABCA3, SLC35B2
Column: Table1.xlsx-Sheet1-Gene_name

Paper: PMC12158721
